Paper: PMC12620280 (part 2 of 2)
Gene lists read by software from the paper's tables and supplementary files (Rummagene). Names were converted to human gene symbols, whatever the organism studied; row order is not kept.

Column: 41417_2025_954_MOESM2_ESM.xlsx-ST_15-Unnamed_2
Genes (1594): AARS1, ABAT, ABCA13, ABCC4, ABHD17C, ABI2, ABI3, ABLIM1, ABRACL, ACAD11, ACAT2, ACCS, ACP3, ACP6, ACSS2, ACTB, ACTR2, ACVR2B, ADAM19, ADAM22, ADAM9, ADAMDEC1, ADAMTS15, ADAMTS7, ADAMTSL4, ADAP2, ADCY3, ADCY6, ADCY9, ADGRB1, ADGRE1, ADGRE2, ADGRG5, ADGRL1, ADI1, ADORA2B, ADPRH, ADRB2, ADSL, AEBP1, AFDN, AFF2, AGA, AGAP2, AGK, AGMAT, AGPAT4, AGPAT5, AHRR, AIF1, AIG1, AIPL1, AJAP1, AJM1, AJUBA, AKAP7, AKR1B1, ALDH1L2, ALDH2, ALDH3A1, ALDH5A1, ALDOA, ALDOC, ALG10, ALG6, ALOX5AP, ALS2CL, ANG, ANGPTL1, ANK2, ANKRD13B, ANKRD31, ANKRD50, ANKS6, ANLN, ANP32B, ANXA1, AOAH, APBA2, APBB1, APBB3, APOBEC3B, APOBEC3C, APOBR, APOL2, APOL3, APOLD1, ARF3, ARG1, ARHGAP27, ARHGAP30, ARHGAP32, ARHGAP5, ARHGAP9, ARHGEF10, ARHGEF3, ARL6IP1, ARL6IP5, ARLN, ARMC5, ARMC7, ARPC1B, ARPC3, ARPC4, ARPC5, ARRDC4, ARSA, ASAH1, ASCL2, ASF1B, ASIC1, ASMTL, ASNS, ASPNAT, ASRGL1, ASS1, ASXL3, ATAT1, ATF3, ATF4, ATL1, ATOH8, ATOSB, ATP10D, ATP23, ATP2B1, ATP5MC3, ATP5PF, ATP6V1A, ATP6V1B2, ATP6V1E2, ATP7B, ATP8B2, ATP9A, ATXN1, ATXN2L, AUTS2, B3GNT5, B4GALT2, BAD, BAG2, BAG3, BARX1, BATF, BATF2, BATF3, BBC3, BBS10, BCAR1, BCAT1, BCL11A, BCL2, BCL2A1, BCL3, BCL7A, BCL7C, BEND6, BIK, BIN2, BLOC1S1, BMP1, BRD3OS, BRI3BP, BRIP1, BST2, C12orf57, C12orf75, C15orf61, C16orf54, C17orf75, C1GALT1C1, C1GALT1C1L, C1orf162, C1orf21, C1orf56, C20orf204, C21orf91, C2orf69, C2orf76, C3orf38, C5AR1, C9orf72, CA2, CACNA2D4, CACNB4, CALM3, CAMK1, CAMK1D, CAMKK1, CAMP, CAND1, CAPG, CAPN2, CAPN5, CAPZB, CARD6, CARHSP1, CARMIL2, CARS1, CASP1, CASP10, CASS4, CAT, CBR1, CBX5, CCDC102A, CCDC117, CCDC126, CCDC167, CCDC186, CCDC192, CCDC25, CCDC85C, CCL2, CCL20, CCL22, CCL23, CCL24, CCL3, CCL3L1, CCL4, CCL4L2, CCNB1IP1, CCNE2, CCNT1, CCPG1, CCR1, CCR5, CD24, CD276, CD2BP2, CD300C, CD300LB, CD300LF, CD36, CD3D, CD4, CD48, CD52, CD59, CD5L, CD63, CD70, CD74, CD79A, CD86, CD99, CDC14B, CDC42, CDC42BPA, CDC50A, CDIN1, CDK2, CDK20, CDK5RAP3, CDKN1A, CDKN2C, CDX2, CEACAM1, CEACAM8, CEBPG, CELSR1, CEMIP2, CENPI, CEP68, CERS1, CETN2, CFAP119, CFAP184, CFAP263, CFL1, CFP, CGREF1, CHMP7, CHP1, CHRNE, CHST10, CHST2, CHST4, CIDEB, CIP2A, CKAP2, CKAP4, CKM, CLC, CLEC17A, CLIC3, CLIC4, CLIP1, CLIP4, CLSPN, CMPK2, CMSS1, CMTM6, CNOT12, CNOT7, CNPY4, CNTNAP1, COL17A1, COL27A1, COL8A2, COPZ1, CORO7, COTL1, COX14, COX19, COX6A1, COX6B1, CPEB3, CPEB4, CPPED1, CPS1, CR2, CRACR2A, CRACR2B, CREG1, CRELD2, CRIPT, CRISP3, CSF1, CSGALNACT1, CSNK1E, CSRP1, CSTA, CSTB, CTNNB1, CTNND1, CTSB, CTSG, CTSW, CTTN, CXCL10, CXCL16, CXCL8, CXCR4, CXCR5, CYBRD1, CYP1A1, CYP1B1, CYP26A1, CYP26B1, CYP4F3, CYP4V2, CYS1, CYSLTR1, CYTH4, CYTIP, DAAM2, DACT3, DAPK2, DAPP1, DAZAP2, DBI, DBNDD1, DCK, DCTPP1, DDHD2, DDIT3, DDIT4, DDN, DDX6, DEF8, DEFA3, DEGS1, DEMA1, DENND11, DENND2D, DGAT2, DHCR24, DHCR7, DHODH, DHPS, DHRS11, DHRS13, DIPK1B, DIPK2A, DISP1, DLGAP5, DMGDH, DMKN, DMTN, DNAJA1, DNAJB1, DNAJB4, DNAJC1, DNAJC14, DNAJC18, DNASE2, DNHD1, DOCK10, DOCK5, DOCK6, DOCK7, DOK2, DONSON, DPH5, DPY19L1, DPY19L2, DSC2, DSG2, DSP, DST, DUS3L, DUSP16, DUSP4, DUSP5, DVL1, DXO, DYNLL1, E2F5, E2F8, EAF2, EBF3, EBI3, EBP, ECPAS, EEPD1, EGR1, EGR2, EGR3, EID1, EIF1, EIF1B, EIF2B3, EIF4EBP1, EIF5A2, ELFN1, ELK3, ELL2, ELP3, EMB, EML4, ENDOD1, ENOSF1, ENTPD7, ENTR1, EOGT, EPB41L1, EPB41L2, EPHA1, EPHB4, EPHB6, EPHX1, EPRS1, EPS8, EPSTI1, ERFE, ERG28, ERICH1, ERLIN2, ERN1, ETV4, ETV5, EVA1B, EVI2A, EVI2B, EXOSC5, EXTL3, F12, F8, FAABTP, FABP6, FADS1, FADS2, FAHD1, FAHD2B, FAM111A, FAM117A, FAM13A, FAM217B, FAM219B, FAM228B, FAM50A, FAM86B1, FANCB, FBN1, FBN2, FBP1, FBXL3, FBXO16, FBXO25, FBXO31, FCER1G, FCGBP, FCGR2C, FCHO1, FCHSD1, FCN1, FEN1, FERMT1, FFAR2, FGD6, FGFRL1, FGL2, FHIP2B, FHIT, FIBCD1, FICD, FKBP9, FLT3, FMR1, FNDC10, FNIP2, FOXF2, FOXN2, FOXN4, FOXO1, FOXP4, FRS2, FSTL5, FTCDNL1, FTL, FUCA1, FUCA2, FXYD6, FYN, G3BP2, GAB2, GALM, GALNT12, GALNT3, GAPT, GBA1, GBE1, GCA, GCAT, GCNT1, GCSH, GDAP1L1, GDF11, GDF15, GDPGP1, GEMIN2, GEN1, GFI1B, GFOD2, GGT5, GIMAP8, GINS1, GINS3, GIPR, GLA, GLIPR1, GLRX, GLS, GLTP, GM2A, GMPR, GNA11, GNAI2, GNAL, GNG2, GNGT2, GNPNAT1, GNPTAB, GNS, GOLGA8A, GOLGA8B, GOLGA8N, GOLM1, GPAT3, GPHN, GPN3, GPNMB, GPR153, GPR183, GPR82, GPR84, GPSM1, GPSM3, GPT2, GRAMD1B, GRAP, GRB10, GRIN3A, GRK5, GRN, GRPEL2, GSAP, GSN, GTF2E2, GTF2IRD1, GTSE1, H1-0, H2AC11, H2AC13, H2AC15, H2AC16, H2AC18, H2AC19, H2AC20, H2AC21, H2AC6, H2AC7, H2AC8, H2AJ, H2BC11, H2BC12, H2BC17, H2BC21, H2BC3, H3-3A, H3C10, H3C12, H4C11, H4C12, H4C13, H4C16, H4C6, H4C9, HABP4, HACD4, HAX1, HCK, HCST, HDDC3, HDHD3, HECTD2, HELB, HEMK1, HERC5, HERPUD1, HES1, HEXB, HEXIM1, HIP1R, HK1, HK3, HLA-DMA, HLX, HMBOX1, HMBS, HMCN1, HMGA2, HMGB1, HMGCS1, HMGN2, HMGN3, HNMT, HOMER2, HOXA1, HOXA11, HOXA13, HOXB9, HOXC6, HOXD13, HP, HPS4, HRH1, HSBP1, HSD17B12, HSD3B7, HSP90AA1, HSP90B1, HSPA1A, HSPA1B, HSPA8, HSPA9, HSPB1, HSPE1, HSPH1, HUNK, HYAL3, HYI, IARS1, ICAM1, ICAM3, ICAM4, ICOSLG, ID2, IDI1, IDI2, IER5L, IFI27, IFI35, IFI44, IFRD1, IFRD2, IFT25, IFT43, IGF2BP2, IGFBP6, IGSF8, IKZF3, IL12RB1, IL13RA1, IL16, IL31RA, IL6R, ILDR2, IMMP2L, IMPACT, INHBB, INHBE, INKA2, INPP5A, INPP5E, INSIG1, INTS10, INTS9, IPCEF1, IPMK, IRF2BPL, IRF8, IRS1, ISL2, ITGA11, ITGA2B, ITGA5, ITGAL, ITGAM, ITGAX, ITGB7, ITM2A, ITPR1, JAML, JDP2, JHY, JMJD7-PLA2G4B, JUN, KATNAL2, KBTBD11, KBTBD4, KBTBD8, KCNAB2, KCNG1, KCNH2, KCNJ14, KCNK6, KCTD10, KCTD15, KCTD9, KDM6B, KIAA0513, KIAA1328, KIAA1549, KIAA1671, KIF11, KIF13A, KIF18A, KIF20A, KIF21A, KIF3C, KIRREL3, KIZ, KLC2, KLHL13, KLHL17, KLHL22, KLHL6, KNL1, KRABD4, KRT18, KRT8, KRT81, KRT86, KYNU, L1CAM, LAMB1, LAMP5, LAPTM4B, LAPTM5, LARP4, LARS1, LAT2, LBR, LDLRAD3, LEMD3, LENG9, LEPROT, LGALS9, LGALS9B, LGALS9C, LHX6, LIAS, LIF, LILRA1, LILRA5, LILRB2, LIMS1, LIN7A, LITAF, LLPH, LMNA, LONP1, LONRF1, LONRF3, LPAR6, LPIN1, LPL, LPXN, LRFN4, LRP12, LRRC32, LRRC56, LRRC75A, LRRC75B, LRRC8C, LRRK2, LSM3, LSP1, LSS, LST1, LTB4R, LTK, LYPD6, LYSMD3, LYZ, MAGED1, MAGI1, MAK16, MAMDC4, MAN2A2, MANF, MAP2K6, MAP3K12, MAP3K13, MAP3K15, MAP3K5, MAPK11, MAPK12, MAPK1IP1L, MARCKSL1, MATN4, MBNL3, MBOAT2, MBOAT7, MBTPS2, MCPH1, MCRS1, MDGA1, MDM4, MDN1, MECR, MEGF9, MESD, MESP1, METAP1D, METTL25, MFAP4, MFGE8, MFHAS1, MFSD2A, MGLL, MGMT, MICAL1, MICAL2, MICOS10, MIS18BP1, MITF, MIX23, MLEC, MLLT11, MMAB, MMP24OS, MMP25, MMP8, MNDA, MNS1, MOB1A, MPEG1, MPND, MPPED1, MPZ, MRAS, MRC2, MRNIP, MRPL28, MRPS33, MRPS6, MS4A6A, MSMO1, MSRB1, MSRB3, MSX1, MT-ND6, MT2A, MTARC1, MTHFD1L, MTHFD2, MTSS2, MTUS1, MVD, MVK, MVP, MXD4, MYBBP1A, MYC, MYH10, MYL6, MYO18B, MYO1B, MYO7B, MYOM2, NAPRT, NAT10, NAV3, NBPF1, NBPF9, NCAM1, NCEH1, NCF2, NCKAP1L, NCKAP5L, NCOA7, NCR3LG1, NCS1, NDRG2, NDUFA1, NDUFA2, NDUFAF2, NDUFB2, NDUFB3, NDUFC1, NECTIN1, NEDD4, NEIL2, NFE2, NFE2L3, NFKB2, NFKBIA, NFKBIZ, NGFR, NHERF1, NHSL2, NIBAN1, NINJ2, NKD2, NLE1, NLN, NLRC4, NOP14, NPAS1, NPC2, NPM2, NPM3, NR4A1, NR4A3, NRARP, NREP, NRG4, NRIP1, NRM, NRN1, NRP1, NRSN2, NSDHL, NT5C3B, NT5M, NTAN1, NUCKS1, NUDT1, NUDT13, NUDT17, NUDT4, NUDT6, NUSAP1, OAF, OAS2, OAT, OCLN, ODAD2, ODC1, OGDHL, OPLAH, OPTN, ORAI3, ORMDL2, OS9, OSBPL1A, OSBPL6, OSBPL8, OSCAR, OST4, OXCT1, P2RY11, P2RY13, P2RY14, P2RY6, P3H3, PABIR1, PABPC1L, PACRGL, PACSIN3, PADI4, PAG1, PALLD, PALM, PAM, PARD3, PARP16, PARP6, PARPBP, PAX6, PAX8, PBDC1, PBK, PBX3, PCBP4, PCDHGB5, PCID2, PCK2, PCLAF, PCM1, PCNA, PCOLCE2, PCSK6, PCTP, PCYT1B, PDCD2L, PDE1B, PDE4A, PDE9A, PDGFRB, PDIA5, PDLIM1, PDZD4, PEBP1, PERP, PES1, PEX5, PFDN5, PFKFB3, PFKFB4, PFKM, PGGHG, PHACTR2, PHACTR3, PHC1, PHF11, PHGDH, PHKA1, PHKG2, PHLDA1, PHOSPHO1, PHTF1, PIAS1, PIK3CG, PIK3IP1, PIK3R3, PIK3R5, PIM3, PINX1, PIP4K2C, PIP4P2, PITPNC1, PITX1, PJA1, PKM, PKP4, PLA2G15, PLA2G4A, PLAAT4, PLAG1, PLCB1, PLD4, PLD6, PLEKHA5, PLEKHG4, PLEKHG5, PLEKHH1, PLEKHH3, PLEKHO1, PLEKHO2, PLK4, PLPP5, PLXNA1, PLXNB1, PLXNC1, PMAIP1, PNRC1, PODXL, POLD4, POLR1G, POLR2L, POLR3D, POLRMT, POR, POU3F3, PPAN, PPARG, PPM1M, PPP1R12A, PPP1R13B, PPP1R15A, PPP1R18, PPP2CB, PPP2R2A, PPP3CC, PPT2, PRAME, PRELID2, PRELID3A, PRF1, PRKAB1, PRKAR1A, PRKCB, PROK2, PROSER2, PRR13, PRR5, PRR7, PRRT4, PRSS57, PRXL2A, PSAT1, PSD3, PSMA1, PSMA2, PSMB10, PSME2, PSMG4, PSPH, PSRC1, PSTPIP2, PTGER2, PTGES3, PTK7, PTMA, PTPDC1, PTPN13, PTPN14, PTPRE, PTPRF, PTPRS, PWWP2B, PXDN, PXMP2, PXN, PXYLP1, PYCARD, PYCR1, PYM1, QSOX2, R3HCC1, RAB11FIP4, RAB21, RAB24, RAB27B, RAB35, RAB44, RAB5B, RABEP2, RABEPK, RABGAP1L, RAP1B, RAP1GAP2, RAP1GDS1, RAPGEF4, RARB, RASSF3, RASSF8, RBM47, RBM7, RC3H1, RCOR2, REEP4, RELB, RELL2, REPS2, RETN, RFC5, RFNG, RFTN1, RGL4, RGS1, RGS16, RGS2, RGS4, RHBDD1, RHOF, RHOQ, RHPN1, RIOX2, RIT1, RMDN1, RMI2, RNASE2, RNASE3, RNF11, RNF144A, RNF144B, RNF34, RP2, RPL39L, RPS26, RPS6KA2, RRM2, RRP12, RSAD1, RSAD2, RTN4R, RUFY3, S100A10, S100A4, S100A6, S100A8, S100A9, S100B, S100P, S1PR2, S1PR4, SACK1G, SAMD10, SAMHD1, SAMTOR, SARDH, SAT1, SAT2, SAXO4, SAXO6, SC5D, SCARF2, SCART1, SCD, SCYL2, SDF2L1, SDS, SDSL, SEC31B, SEC62, SECISBP2, SEL1L3, SELENON, SELENOP, SELL, SELP, SELPLG, SEMA4B, SEMA4C, SEMA6B, SEPTIN10, SEPTIN5, SERHL2, SERPINA1, SERPINB2, SESN2, SESN3, SETD6, SGK1, SGPP1, SH2D1B, SH3BGRL3, SH3PXD2A, SH3PXD2B, SH3RF3, SH3YL1, SHMT2, SHTN1, SIDT1, SIGLEC1, SIK1, SIPA1, SIRPD, SIX4, SKA2, SLA2, SLAMF7, SLC12A2, SLC15A2, SLC16A14, SLC16A7, SLC18A1, SLC1A3, SLC1A4, SLC1A5, SLC22A15, SLC22A31, SLC24A3, SLC25A1, SLC25A15, SLC25A20, SLC25A37, SLC31A2, SLC35F2, SLC38A1, SLC39A14, SLC39A3, SLC3A2, SLC40A1, SLC43A1, SLC43A2, SLC44A2, SLC4A11, SLC4A8, SLC51A, SLC5A3, SLC61A1, SLC6A6, SLC7A1, SLC7A2, SLC7A5, SLC9A8, SLCO4C1, SLCO5A1, SLF1, SLFN12, SLPI, SMCO2, SMIM19, SMPD3, SMPDL3B, SMUG1, SNAPC1, SNRNP25, SNRPE, SNRPF, SNTB2, SNX18, SNX24, SOCS1, SORBS3, SPARC, SPATA24, SPHK1, SPN, SPOPL, SPP1, SPRING1, SPRYD4, SPTB, SPTBN2, SPTSSA, SQLE, SQOR, SRCIN1, SRD5A3, SREK1IP1, SRGAP1, SRPK3, SRSF9, ST3GAL1, ST3GAL5, STAC3, STAM, STARD8, STARD9, STAT4, STAT6, STC2, STING1, STK17A, STMN1, STMN3, STOX2, STPG1, STRA6, STRBP, STX1A, STXBP3, SULT1A1, SUN1, SVIP, SYCP2L, SYDE2, SYNE3, SYNGR3, SYT2, SYTL1, TAF15, TAF4B, TANC1, TAOK2, TARS1, TASL, TATDN3, TBC1D16, TBC1D4, TBC1D8, TBK1, TBL1X, TBX1, TBXA2R, TCEAL1, TCEAL8, TDRD15, TEAD3, TECR, TENT5C, TERT, TESPA1, TEX15, TFAP2A, TFAP2C, TFR2, TFRC, TGFA, TGM2, TGM3, TGM5, THBS1, THEM6, TIMM44, TIMM9, TJP2, TK1, TLE1, TLE6, TLN2, TLR2, TM6SF1, TMA7, TMBIM6, TMEM121B, TMEM14A, TMEM176B, TMEM184B, TMEM198, TMEM231, TMEM263, TMEM268, TMEM273, TMEM38A, TMEM42, TMEM64, TMEM79, TMEM80, TMEM92, TMPO, TMSB10, TMSB4X, TMT1A, TMT1B, TMTC4, TNFAIP3, TNFRSF10A, TNFRSF10B, TNFRSF10D, TNFRSF4, TNFRSF8, TNFSF10, TNKS, TNNI2, TNNT1, TNRC18, TNRC6C, TNXB, TOB1, TOGARAM2, TP53I13, TPM2, TPPP3, TPST1, TRAF4, TRAFD1, TRAPPC1, TREML2, TREX1, TRIB3, TRIM16, TRIM21, TRIM62, TRIM9, TRIO, TRIP10, TRIT1, TRMT1, TRMT10C, TROAP, TSEN15, TSEN34, TSKS, TSKU, TSPAN15, TSPAN31, TSPAN4, TSPOAP1, TSPYL1, TSPYL4, TST, TTC12, TTC14, TTC23, TTC39A, TTC7B, TTK, TTLL1, TTLL11, TUBA1A, TUBA1B, TUBA1C, TUBA4A, TUBB, TUBB4B, TUBE1, TUBG2, TWF1, TWF2, TXNDC5, TXNRD1, TYROBP, TYSND1, UBAP2L, UBB, UBE2L6, UBE2N, UBE2O, UBL3, UBL5, UBXN11, UBXN8, UCHL1, UCN, UCP2, UHRF1, ULBP1, UNCX, UPB1, UQCC4, UQCR10, USP13, USP15, USP27X, USP36, USP43, UVSSA, VAMP8, VAV2, VCL, VCPIP1, VEGFA, VILL, VLDLR, VPS37A, VSIG4, VWA8, WARS1, WASF1, WASHC3, WDR18, WDR27, WDR31, WDR37, WDR74, WIPF1, WIPI1, WNT10B, WNT3, WNT5B, WRN, WSB2, WWC2, WWC3, XKR5, XPO7, XPOT, XYLB, XYLT1, YARS1, YBX3, YPEL3, YPEL5, ZBTB47, ZCCHC10, ZDBF2, ZDHHC12, ZDHHC21, ZDHHC23, ZDHHC9, ZFP3, ZFP36L1, ZFP92, ZFYVE9, ZNF10, ZNF141, ZNF185, ZNF202, ZNF267, ZNF280D, ZNF287, ZNF32, ZNF367, ZNF385A, ZNF395, ZNF397, ZNF485, ZNF496, ZNF536, ZNF558, ZNF585B, ZNF646, ZNF654, ZNF672, ZNF692, ZNF727, ZNF747, ZNF749, ZNF764, ZNF772, ZNF783, ZNF836, ZNF844, ZNF879, ZXDA

Column: 41417_2025_954_MOESM2_ESM.xlsx-ST_16-Supplementary_Table_16_Overlap_of_differentially_expressed_genes_between_NB4_MALNC-KOB_vs_NB4_MALNC-WT_and_NB4_MALNC-KOB-ATRA_vs_NB4_MALNC-WT-ATRA
Genes (51): AIG1, ANXA1, APBA2, ATP23, AUTS2, BLOC1S1, C12orf75, CCDC85C, CD300LB, CDC42BPA, CLIP4, DAZAP2, DOCK5, EPB41L2, EPS8, GALNT3, GMPR, H4C16, HOXD13, ICAM1, IL31RA, KIAA1549, KRT8, LAMB1, LLPH, MBOAT2, MYO1B, NRSN2, OGDHL, PAG1, PCLAF, PDLIM1, PFKFB4, PRELID2, RCOR2, RNASE2, RNF144A, RSAD2, SELPLG, SH3PXD2A, SNRPF, SNX18, STRA6, TCEAL8, TESPA1, THEM6, TNFRSF10D, TNFRSF4, UBE2N, ZFP92, ZNF536

Column: 41417_2025_954_MOESM2_ESM.xlsx-ST_26-Unnamed_1
Genes (9): ACSS1, GPX7, KIF13B, P4HA1, PLAC8, PLAGL1, PPARA, RIPOR1, ZBTB7C

Column: 41417_2025_954_MOESM2_ESM.xlsx-ST_26-Unnamed_2
Genes (252): ABCA13, ABCC4, ABI2, ACSS2, ACVR2B, ADAM22, ADAMTS15, ADCY9, ADGRB1, ADGRL1, AFF2, AGAP2, ALDH2, ALDOC, ANK2, AOAH, APOBEC3B, APOL3, ARHGAP32, ARHGEF3, ASIC1, ASRGL1, ASXL3, ATP7B, ATP9A, ATXN2L, BARX1, BATF3, BCAR1, BCAT1, BCL2, BCL2A1, C3orf38, C5AR1, CACNB4, CAMK1, CAPN5, CD70, CD74, CEACAM8, CELSR1, CHMP7, CKAP4, CLSPN, CNOT12, COL17A1, COL27A1, CPEB3, CPS1, CSGALNACT1, CSNK1E, CXCR4, CYP26B1, CYS1, CYTH4, DAAM2, DACT3, DGAT2, DHCR24, DOCK10, DPY19L2, DSP, DUSP4, E2F8, EBF3, EEPD1, ELL2, EMB, EML4, EXTL3, FADS2, FAM217B, FCHO1, FGD6, FICD, FLT3, FOXP4, GCSH, GDF11, GFOD2, GIMAP8, GLS, GOLGA8B, GPAT3, GPN3, GRIN3A, GTF2IRD1, HACD4, HAX1, HIP1R, HMBOX1, HMGB1, HNMT, HSD17B12, HSP90AA1, HSPH1, IGF2BP2, IL13RA1, IL6R, IMMP2L, INHBB, INPP5A, IPMK, ITGAX, KBTBD8, KCNG1, KCNH2, KCNK6, KCTD15, KIAA0513, KIAA1671, KIF3C, KLHL6, KRT81, KRT86, LEMD3, LIAS, MANF, MAP3K15, MDN1, MECR, METAP1D, MFGE8, MFHAS1, MFSD2A, MGMT, MRC2, MRNIP, MRPL28, MYO18B, MYOM2, NAV3, NCEH1, NCF2, NCS1, NLRC4, NR4A3, NRP1, OAS2, OCLN, OSBPL8, OXCT1, PADI4, PALLD, PARD3, PDE9A, PDIA5, PERP, PHACTR2, PHACTR3, PHF11, PIAS1, PIK3CG, PITPNC1, PKM, PKP4, PLEKHA5, PLXNA1, PLXNC1, PMAIP1, PODXL, POU3F3, PPARG, PPP1R12A, PRKAB1, PRKCB, PROK2, PRR13, PRR5, PSAT1, PTK7, PTMA, PTPN13, PTPRE, PTPRS, PXN, RAB11FIP4, RAB27B, RABGAP1L, RAP1B, RAP1GAP2, RAPGEF4, RFTN1, RGS1, RIOX2, RNF11, RPS6KA2, S100B, SAMHD1, SARDH, SAXO6, SEL1L3, SH3YL1, SHTN1, SIDT1, SLC1A3, SLC1A4, SLC1A5, SLC25A37, SMPD3, SMUG1, SPARC, SPN, SPP1, SPTBN2, SQLE, SRD5A3, SREK1IP1, SRGAP1, ST3GAL1, STARD8, STC2, STOX2, STRBP, SYT2, TAF15, TANC1, TBC1D16, TBC1D4, TBL1X, TFAP2C, TGFA, TGM2, TIMM44, TLE1, TMBIM6, TMEM14A, TNKS, TNRC18, TNRC6C, TOGARAM2, TPST1, TRAFD1, TRIB3, TRIO, TSPAN15, TTC23, TUBA1A, TUBA4A, TXNDC5, TXNRD1, UBL3, UNCX, UPB1, VAV2, VCL, WASHC3, WSB2, XKR5, ZFYVE9, ZNF10, ZNF727
